Paper: PMC10094084
Source: Rummagene, which extracts columns of genes from supplementary tables. Genes are given as human symbols even where the study used another organism, and not in the table's order.

Column: MGG3-11-e2122-s002.xlsx-FKBP10_vs_Control_group-Gene
Caption: generated transcriptomic data to delineate the impact of FKBP65 at the transcriptional level (Table **S1**)  Table S1 Comparison of bulk RNA sequencing data in control and mutant (FKBP10 LoF and COL1 OI ) groups. (Sheet 1) Sample information for the six sets of bulk RNA sequencing data. (Sheet 2) FPKM: RAW expression data of the six samples in FKPM. (Sheet 3) FKBP10 vs Control group: Differentially expressed genes between the FKBP10 LoF and Control groups. (Sheet 4) FKBP10 vs COL1 group: Differentially expressed genes between the FKBP10 LoF and COL1 OI groups  Click here for additional data file
Genes (1509): AACS AAMP AARSD1 ABCA1 ABCA2 ABCA7 ABCA8 ABCB10 ABCB7 ABCB8 ABCC3 ABCC9 ABHD12 ABI3BP ABR ACD ACOT2 ACTA2 ACTR1B ADAMTS1 ADAMTS15 ADAMTS4 ADAMTS5 ADGRG1 ADH5 ADIPOR1 ADNP2 AEN AFAP1 AGAP3 AGBL2 AGPAT3 AGTR1 AHCYL1 AHR AK3 AK4 AKIRIN2 AKR1B1 AKT2 ALDH1B1 ALDH3B1 ALDH9A1 ALG12 ALG13 ALPL AMD1 AMFR AMIGO2 AMOTL2 AMZ2 ANGPTL2 ANK1 ANK3 ANKRD17 ANKRD40 ANOS1 ANPEP ANTXR1 ANXA2 AP1B1 AP1S1 AP1S3 AP5Z1 APBA2 APCDD1 APCDD1L APMAP APOBEC3C APRT ARHGAP1 ARHGAP18 ARHGAP24 ARHGAP28 ARHGAP29 ARHGAP35 ARHGEF28 ARID1A ARID5B ARL4C ARL6IP1 ARMC9 ARPC5 ASH1L ATAD3B ATF4 ATG101 ATN1 ATP1B3 ATP5F1A ATP5F1B ATP5F1D ATP5F1E ATP5MC3 ATP5MJ ATP5MK ATP6V0B ATP6V0C ATP6V0D1 ATP6V0E1 ATP6V1B2 ATRAID ATXN2L ATXN7 AURKAIP1 AUTS2 B2M B4GALNT2 BAD BASP1 BAX BCAM BCAP31 BCAR1 BCKDK BCL3 BCL6 BCOR BDNF BEGAIN BEND6 BEX4 BGN BHLHE41 BICC1 BICRAL BLVRB BMAL1 BMP4 BNIP3 BPTF BRD10 BRD2 BRD3 BRD4 BRI3BP BRK1 BRPF3 BST1 BTG1 BUB3 C11orf24 C11orf87 C1QTNF5 C1QTNF6 C1S C1orf198 C1orf52 C2orf92 C6orf47 C9orf40 CACNA1A CALHM2 CALHM5 CALM2 CAMK2N1 CAMSAP1 CAMTA2 CAPG CAPN2 CAPRIN1 CASP1 CASP4 CAVIN1 CAVIN3 CBR1 CCAR1 CCDC6 CCDC71 CCDC85B CCDC92 CCHCR1 CCIN CCKAR CCN5 CCN6 CCNB1 CCNB3 CCND1 CCNJL CCNT1 CCNY CCPG1 CCT4 CCT7 CD24 CD248 CD276 CD2AP CD37 CD44 CD55 CD74 CD9 CDAN1 CDC42EP1 CDC42EP3 CDC42EP5 CDH13 CDH4 CDH6 CDIP1 CDK17 CDK5RAP2 CDKL1 CDKN1A CDKN1B CEBPD CELF2 CENPB CEP126 CEP162 CEP70 CERCAM CERS2 CH25H CHAMP1 CHCHD1 CHCHD2 CHD2 CHI3L1 CHPT1 CHRAC1 CHST1 CIAO2B CIITA CIRBP CIRSR CITED2 CIZ1 CKB CKS2 CLASRP CLEC16A CLIC3 CLIP3 CLOCK CLPP CLPTM1 CMKLR1 CMPK1 CMTM1 CNFN CNN1 CNOT3 CNOT4 CNOT9 CNTNAP1 CNTNAP3B COG4 COL11A1 COL14A1 COL21A1 COL5A3 COL8A1 COL8A2 COLEC12 COMMD4 COMMD9 COMP COPRS COQ3 CORO1B CORO2B COX6B1 COX7A2 CPED1 CPLANE1 CPSF7 CPXM2 CRABP2 CREB1 CREB5 CREBBP CRIM1 CRK CRTC1 CRTC2 CRYZ CSNK2B CSRP2 CSTA CSTB CTHRC1 CTIF CTSB CTSC CTSL CTSZ CUL4B CUX1 CXCL12 CXXC5 CYB5R3 CYBA CYCS CYGB CYP1B1 CYP4V2 CYTH3 CYTIP DAAM2 DAB2 DAPK1 DARS1 DCBLD2 DCC DCN DCPH1 DCTPP1 DDIT4 DDX11 DDX39A DENND2B DENND3 DES DGKD DGKZ DHFR DHRS3 DHRS7B DKC1 DKK1 DKK3 DLX3 DLX5 DMKN DMTF1 DNAJB4 DNAJB6 DNAJC15 DNAJC5 DNAJC8 DNASE2 DNPH1 DOHH DOK1 DOK5 DPF3 DPH1 DPH6 DPP4 DRAM1 DSE DSEL DSP DTD1 DTNA DTX2 DTYMK DUSP10 DUSP11 DUSP15 DUSP6 DYNLL1 DYNLL2 DYNLRB1 DYNLT1 DYNLT5 DYSF EBF1 ECHDC3 ECHS1 ECI1 EDA2R EDC4 EDNRA EEF1D EFEMP1 EFNB2 EFNB3 EFS EGR1 EGR2 EGR3 EHD2 EIF1 EIF1AX EIF3A EIF4A3 EIF4G3 EIF4H EIF5 ELFN1 ELK4 ELL ELN ELOC EML1 EMP2 EN1 ENDOD1 ENOPH1 ENTREP3 EPB41L1 EPB41L2 EPB41L3 EPGN EPHB2 EPSTI1 ERAP2 ERBIN ERH ERMN ERP29 ERRFI1 ETAA1 ETS1 ETS2 ETV1 ETV5 EVA1B EWSR1 EXOC6 EXTL1 EYA4 F2R F2RL2 FADD FAM168A FAM168B FAM20C FAM222B FAM3C FAM86B1 FAXDC2 FBN2 FCF1 FCGR2A FDPS FECH FEM1B FERMT2 FGD4 FGF2 FGF7 FGFR1 FGFRL1 FIBIN FJX1 FKBP10 FKBP1C FKBP5 FLII FLNB FLNC FLT1 FMN1 FNBP4 FOS FOSL1 FOXC2 FOXD1 FOXJ2 FOXJ3 FOXP2 FPGT FRY FTSJ1 FXYD1 FXYD5 FZD2 FZD5 FZD7 G3BP1 G6PC3 GABARAP GABRE GADD45A GALK1 GALNT1 GALNT14 GALNT15 GALNT3 GALNT6 GAP43 GAS6 GASK1B GATA6 GATAD2B GBA1 GBE1 GBF1 GCC2 GCN1 GDF5 GDF6 GFAP GFER GFUS GGA1 GGT5 GHITM GIPC1 GLIPR1 GLIPR2 GLIS1 GLIS3 GLMP GLRX3 GLS GLT8D2 GNB4 GORASP2 GOT2 GPAT2 GPATCH8 GPC4 GPCPD1 GPHRB GPR176 GPR68 GPRIN1 GPX1 GPX3 GPX7 GREM2 GRIK2 GRINA GRPEL1 GRSF1 GSE1 GSK3A GSTO1 GSTT2B GTF2F2 GTF3A GTF3C5 GTPBP6 GUCY1B1 GYG1 H2AZ1 H3-3A HABP4 HAPLN1 HAPLN3 HAS2 HCFC1 HCLS1 HEBP1 HECW1 HELZ HEPH HERC3 HERPUD1 HERPUD2 HGF HHAT HIC1 HIGD1A HIPK1 HIPK2 HLA-B HLA-C HLA-DRA HM13 HMGA1 HMGN5 HNRNPA0 HNRNPAB HOXA11 HOXA9 HOXB2 HOXC11 HOXC4 HPCAL1 HPS5 HRCT1 HS3ST3B1 HSPA13 HSPA1A HSPB6 HSPB8 HSPBP1 HTRA3 HYI IARS2 ID1 ID2 IER2 IER5 IFI27 IFI27L1 IFI27L2 IFI44 IFIH1 IFT54 IGF2 IGF2BP3 IGFBP3 IGFBP5 IL16 IL17RA IL6R IL7R IMPDH2 INO80 INPP5A INTS3 IRX2 IRX5 ISG15 ISLR ITGA11 ITGA4 ITGA6 ITGA7 ITGB2 ITGB8 ITM2C ITPA ITPRIPL2 JADE1 JAG1 JCAD JKAMP JMJD8 JUND JUP KAT6B KAT7 KCNK2 KCTD20 KCTD5 KGD4 KIAA0930 KIAA1143 KIAA1217 KIF15 KIF26B KIFC1 KIRREL3 KITLG KIZ KLF10 KLF12 KLF2 KLF5 KLHDC8B KLHL5 KRT18 KRT19 KRT23 KRT7 KRTAP1-1 KRTAP1-5 KXD1 LACC1 LAMA4 LAMP2 LAMTOR2 LAPTM5 LATS1 LAYN LDB1 LDLRAP1 LENG8 LETM2 LGR4 LHX9 LIMS1 LIMS2 LITAF LMCD1 LMF2 LMO7 LOXL3 LOXL4 LPAR1 LPXN LRATD1 LRFN4 LRRC59 LSM12 LSM4 LSP1 LTBP4 LTBR LUC7L2 LUM LURAP1L LY6K LYPD1 LYPD6B LYPLA1 LZTFL1 MACIR MAD2L1 MAF MAFB MAFK MAGED1 MALL MAML2 MAMLD1 MAN1A1 MANEA MAP2K3 MAP3K7CL MAP7D1 MAP7D3 MAPK10 MAPK12 MAPK13 MAPK1IP1L MAPK3 MAPKAPK2 MAPKAPK3 MAPRE1 MAT2B MAX MB21D2 MBNL2 MBOAT2 MBOAT7 MCM4 MCTS1 MDC1 MED10 MED12 MED15 MED19 MEF2C MEF2D MEGF9 MEIS2 MELTF MEMO1 MEOX2 METRNL MFAP5 MFSD1 MFSD2A MGLL MGRN1 MGST3 MICA MICOS10 MIDEAS MIDN MINDY4 MITF MKI67 MKX MLPH MLST8 MLXIP MME MMP1 MMP13 MNS1 MOCOS MPND MPPE1 MRGPRF MRPL12 MRPL24 MRPL27 MRPL3 MRPL37 MRPL39 MRPL41 MRPL43 MRPL48 MRPL54 MRPS2 MRPS6 MSC MSRB1 MSX1 MT1E MT1F MT1G MT1X MTA1 MTCH1 MTDH MTHFD1L MTR MTX2 MUC5AC MXRA5 MYADM MYL12B MYL6 MYO10 MYO15B MZT1 MZT2A NAA20 NAA60 NACC2 NALF1 NAT14 NAXE NBPF14 NBPF8 NCOA6 NCOR1 NDNF NDRG1 NDUFA8 NDUFAB1 NDUFAF8 NDUFB9 NDUFS4 NDUFS5 NDUFV1 NECAP2 NEFM NEK10 NES NEURL1B NEXN NF1 NFAT5 NFATC2 NFIB NFIC NFIX NFKB2 NGF NGRN NHERF1 NHERF2 NHS NID2 NIFK NIPSNAP3A NKAPD1 NME2 NNMT NOG NOL4L NOLC1 NOMO2 NOTCH3 NPC2 NR2F2 NRG1 NRGN NRN1 NSMF NTF3 NTMT1 NTN4 NTSR1 NUB1 NUDT10 NUDT16L1 NUP214 NUP98 NUTF2 NXN OAT OAZ1 OAZ2 OGFRL1 OLFM2 OLFML2A OLFML2B OLFML3 OSBP2 OST4 OTUD7B OXCT1 P3H2 P3H3 P4HA2 PABPC1 PABPC4L PAF1 PAICS PAK3 PANX1 PAPOLG PARP4 PAXIP1 PCDH10 PCDH18 PCGF2 PCNA PCOLCE2 PDCD10 PDE3A PDE4D PDE5A PDE7B PDGFRA PDGFRB PDHB PDK2 PDLIM1 PDLIM3 PEG3 PENK PER2 PFDN5 PGRMC1 PGRMC2 PHC3 PHETA2 PHF21A PHLDA1 PHLDA3 PHLDB2 PHPT1 PHTF2 PI4K2B PIAS1 PIAS3 PIGQ PIGT PIK3R2 PIMREG PIP4K2C PITX1 PKN1 PKP1 PLA2G4A PLAU PLBD2 PLCB4 PLCE1 PLEKHA4 PLEKHA5 PLEKHB2 PLEKHO1 PLK1 PLK3 PLP2 PLPP3 PLXDC1 PLXNA4 PMEPA1 PMP22 PMVK PNISR PNN POFUT2 POGZ POLE3 POLR2A POLR2G POLR2K POM121 POM121C POMP PORCN PPA2 PPARD PPARG PPIP5K2 PPP1R10 PPP2CB PPP4C PRAC2 PRAF2 PRC1 PRDX1 PRDX3 PRDX5 PRDX6 PRELP PREX1 PRKCA PROSER1 PRPF40A PRPS1 PRR11 PRR12 PRR14 PRR16 PRRC1 PRRC2C PRRX2 PRSS12 PSAT1 PSG4 PSG5 PSIP1 PSMA2 PSMA5 PSMA6 PSMA7 PSMB1 PSMB5 PSMB6 PSMB7 PSMC3 PSMC6 PSMD1 PSMD4 PSME2 PTGER2 PTGFR PTGFRN PTGR1 PTGS2 PTP4A2 PTPN12 PTPN18 PTPRA PTPRC PTPRD PTPRF PTPRU PTS PUS1 PWP2 PXK QRICH1 QSER1 R3HDM1 R3HDM2 RAB32 RAB3B RAB5A RAB5IF RAB6A RAB7B RABAC1 RAC1 RAD23A RAD23B RALA RANGAP1 RANGRF RAP1GAP2 RAP1GDS1 RARA RARG RASAL2 RASSF1 RBM33 RBMS1 RBMS2 RBX1 RCAN2 RCC1 RDX RELA RELB RFC1 RFLNB RFX3 RFX7 RGL1 RGMB RGPD8 RGS10 RGS20 RHBDD2 RHEB RHOD RIMOC1 RIN1 RIN3 RING1 RIPK4 RNF11 RNF2 RNF38 RNF44 RNPC3 RNPS1 ROR2 RORA RPL11 RPL21 RPL28 RPL29 RPL31 RPL34 RPL35A RPL41 RPL7A RPL9 RPLP0 RPLP1 RPLP2 RPRD2 RPS12 RPS14 RPS16 RPS17 RPS19 RPS19BP1 RPS21 RPS26 RPS27A RPS29 RPS3 RPS3A RPS8 RPS9 RPSA RPSA2 RRAD RRAS2 RRP7A RRP9 RRS1 RSRC1 RSRC2 RTF1 RTF2 RTL8A RTL8B RTN2 RTN3 RTN4RL1 RUNX1T1 RUNX2 RUNX3 RYBP S100A16 S100A6 S100B S1PR3 SAA1 SACK1H SALL1 SAMD5 SAMD9L SAP130 SATB2 SCAF4 SCAMP1 SCAMP4 SCAMP5 SCAP SCCPDH SCG5 SCHIP1 SCMH1 SCN3A SCP2 SCUBE3 SCYL1 SDC2 SDHB SEC24A SEC24B SEC24D SEC61B SEC62 SELENOK SELENON SELENOP SELENOT SEMA3B SEMA3C SEMA6D SERAC1 SERPINA1 SERPINA9 SERPINE1 SERPINE2 SERPING1 SESN3 SETBP1 SETD1A SEZ6L2 SF1 SF3A1 SF3B2 SF3B4 SFSWAP SFT2D1 SGCD SGK1 SGTA SH2B1 SH2B3 SH2D5 SH3BGRL3 SH3RF1 SH3TC1 SHCBP1 SHISA2 SHISA5 SHISAL1 SHOX SHOX2 SHROOM2 SIDT2 SIK3 SIM2 SIPA1L2 SIVA1 SIX1 SIX2 SKA3 SLBP SLC12A6 SLC14A1 SLC16A3 SLC1A4 SLC20A2 SLC22A15 SLC25A1 SLC25A25 SLC25A44 SLC29A1 SLC29A3 SLC2A6 SLC30A1 SLC35A3 SLC35E4 SLC35F5 SLC38A1 SLC38A3 SLC39A1 SLC39A14 SLC43A3 SLC52A2 SLC5A3 SLC6A8 SLC7A5 SLFN11 SLIT3 SMAD3 SMAD9 SMAP2 SMARCC1 SMARCE1 SMG7 SMG9 SNAI2 SNED1 SNRPB SNRPD2 SNRPE SNX17 SNX18 SORBS2 SORBS3 SORT1 SOS1 SOX5 SP110 SP2 SPAG17 SPART SPATA20 SPCS3 SPHK1 SPOCD1 SPON2 SPOUT1 SPP1 SPPL3 SPRY4 SPRYD7 SPTLC3 SRF SRP14 SRRM1 SRSF1 SSB SSNA1 SSR2 SSR4 SSRP1 ST3GAL6 ST6GAL2 ST8SIA1 STAMBP STARD3NL STAT4 STEAP2 STEAP3 STIM2 STK11 STK17B STK26 STK32B STMN3 STMP1 STOM STOML1 STOML2 STON1 STS STX4 STXBP2 SUCLG1 SUGCT SUPT20H SUSD2 SVIL SYNJ2 SYNPO SYPL1 SYT12 TAB2 TAF13 TAF8 TAF9B TAGLN TANGO6 TAP1 TAPBP TARBP2 TAX1BP3 TBC1D19 TBCA TBCB TBP TBX15 TBX18 TBX2 TCEAL4 TCF3 TCF7 TCF7L1 TCF7L2 TCTN1 TDRP TEAD2 TECR TEK TENM2 TENT4A TENT5A TET3 TEX30 TFAP2A TFG TFPI TFPI2 TFRC TGFB1 TGFB2 THY1 TIGAR TIMM17A TIMM29 TIMM44 TIMP1 TINAGL1 TIPARP TIPE3 TJP1 TJP2 TK1 TKT TLE4 TLR3 TLR5 TLR6 TM4SF1 TMA7 TMEM123 TMEM128 TMEM131 TMEM147 TMEM14A TMEM14B TMEM14C TMEM160 TMEM164 TMEM179B TMEM184B TMEM200B TMEM203 TMEM208 TMEM209 TMEM250 TMEM26 TMEM51 TMEM54 TMSB10 TMSB4X TMTC4 TNC TNFAIP2 TNFRSF11B TNFRSF21 TNFSF12 TNS2 TOM1 TOMM20 TOR1AIP1 TOX TP53I3 TPCN1 TPD52L2 TPGS1 TPGS2 TPRKB TRERF1 TRIB1 TRIB2 TRIM22 TRIM24 TRIM33 TRIM55 TRMT1 TRMT112 TRMT61A TRNP1 TRPS1 TSC22D1 TSG101 TSHZ1 TSKU TSLIG3C TSPAN5 TSPO TTC38 TTYH3 TUBA4A TUBB2B TUBB4B TUBB6 TUG1 TXNIP TXNRD1 TYW1B UBALD1 UBALD2 UBAP2 UBE2D1 UBE2D3 UBE2I UBE2V1 UBE4B UBL5 UBLCP1 UBQLN4 UBXN1 UGP2 UNC45A UNC5B UNC5C UNC93B1 UPF3A UPF3B UQCRFS1 UQCRH UQCRQ URGCP USF3 USP22 USP9X VAMP2 VASN VASP VCAM1 VCP VEGFA VEGFC VEZF1 VPS11 VPS37B VSNL1 WAC WBP2 WDR4 WDR41 WDR54 WDR59 WDR82 WDR89 WIPF1 WIPF2 WIZ WNT5B WWC1 WWTR1 XRCC1 YLPM1 YME1L1 YWHAG ZBED3 ZBTB20 ZBTB21 ZC3H13 ZCCHC14 ZCCHC2 ZCCHC7 ZDHHC9 ZFHX3 ZFP36 ZFPL1 ZFR ZMIZ2 ZNF117 ZNF207 ZNF260 ZNF280C ZNF280D ZNF358 ZNF362 ZNF385D ZNF391 ZNF423 ZNF43 ZNF521 ZNF559-ZNF177 ZNF580 ZNF595 ZNF639 ZNF800 ZRANB2 ZSCAN23 ZSWIM8

Column: MGG3-11-e2122-s002.xlsx-FKBP10_vs_COL1_group-Gene
Genes (448): A2M A4GALT ABCA1 ABCA8 ACAN ACAP1 ADAM33 ADAMTS5 ADD3 ADGRL2 ADM2 AHR AJAP1 AKAP12 AKR1C3 ALPL AMIGO2 AMPH ANK3 ANKH ANKRD1 ANLN ANOS1 ANP32E APOL1 APOL6 ARHGAP11A ARHGAP28 ARRDC4 ASF1B ASNS ASPM ATP6V0A1 AURKA AURKB BACH1 BCL6 BHLHE40 BIRC5 BMP4 BST2 BUB1 BUB1B C11orf96 C1S CACNA1D CACNA2D1 CACNB4 CADM1 CADPS CARMIL1 CASP1 CBS CCKAR CCL2 CCN2 CCN5 CCNA2 CCNB1 CCNF CCPG1 CD200 CD24 CD276 CD74 CD9 CDC20 CDC42EP2 CDCA3 CDCA7 CDCA8 CDH4 CDK1 CDKL1 CDKN1A CDKN2C CDKN3 CEBPD CEMIP CENPE CENPF CENPI CEP55 CERCAM CFH CHPF CHRD CIP2A CKAP2 CKAP2L CKS2 CLSPN CMKLR1 CNTNAP3B COG3 COL14A1 COL15A1 COL18A1 COL5A3 COLEC12 COMP COPZ2 CORO1A COX7A1 CPNE7 CPQ CPZ CREG1 CRISPLD2 CSE1L CST3 CTSD CTSF CTSZ CYBRD1 CYP1B1 CYTH3 DCBLD2 DCHS1 DCN DDIT4 DDX39A DES DIAPH3 DLGAP5 DMKN DNMT1 DPYSL3 DPYSL4 DSG2 DSP DTL DTYMK DUSP3 DYNLL2 EBF1 ECM1 EFEMP1 EGF EGR2 ELN ENPP1 EPAS1 EPB41L3 EPHB1 ERAP2 ERCC6 ERRFI1 ETS2 ETV1 EVC EXOC6 EXTL1 EZH2 FAM43A FBLN2 FBLN7 FBN2 FGF5 FKBP10 FKBP5 FLG FRY FSD1 FST FZD2 G2E3 GADD45A GALNT1 GALNT16 GAS2L3 GASK1B GATA6 GATAD2B GBA1 GBP2 GDF15 GGT5 GINS1 GLT8D2 GNPTAB GPR155 GPR68 GPR85 GPX7 GREM2 GTSE1 H2AX H2AZ1 HAPLN3 HAS2 HGF HLA-A HLA-B HLA-C HLA-E HLA-F HMGB1 HMGB2 HMGN2 HMMR HTRA1 ICAM2 IFI6 IFITM3 IGFBP6 IGFBP7 IL6 INHBA INHBB INPP4B ISLR ITGA11 ITGBL1 JAG1 JPH2 JUP KCNK6 KDM6B KIAA1217 KIAA1671 KIF11 KIF14 KIF18B KIF20A KIF20B KIF22 KIF23 KIF26B KIFC1 KLF4 KLF9 KNL1 KNSTRN KNTC1 KPNA2 KRT14 KRT18 KRT19 KRT7 KRTAP1-5 LAMA4 LAPTM5 LDAF1 LGALS3 LGALS3BP LGMN LIF LMNB1 LMNB2 LOC102724594 LOXL4 LRRC15 LRRC17 LTBP3 MAD2L1 MAP3K7CL MAPK10 MBP MCM10 MCM2 MCM5 MECOM MEDAG MEIS3 MELK MFGE8 MICA MICAL2 MID1 MKI67 MME MMP1 MRPL23 MX1 MX2 MXD4 MXRA5 MYBL2 MYO1D NALF1 NBL1 NCALD NCAM1 NCAPG NCAPG2 NCAPH NCKAP5 NDC80 NDRG2 NEDD9 NEK10 NFATC2 NHERF2 NOG NOMO2 NOP56 NOTCH3 NPC2 NQO1 NSD2 NTN4 NTNG1 NUF2 OAS1 OGT OLFML2A PALM PARD3B PCDH10 PDE5A PDGFRB PDLIM1 PEAR1 PEG10 PENK PLA2R1 PLAC9 PLAT PLAU PLEKHB1 PLK1 PLSCR4 PLXDC2 PMP22 PODN POLA1 POLE2 POLQ POLR1E POSTN PPIP5K1 PRC1 PRDM5 PRNP PRSS23 PSAT1 PSG4 PTGIS PTMA PTPRC PTPRN PTTG1 PTX3 PWP2 PXDC1 RACGAP1 RFLNB RHBDF1 RIGI SACK1D SACK1H SAMD9 SAMD9L SAPCD2 SAT1 SCARA3 SCUBE3 SDC1 SERINC2 SERPINB2 SERPINE2 SERPINF1 SERPING1 SESN2 SGIP1 SGO2 SH3RF1 SHCBP1 SIX1 SLC20A1 SLC22A23 SLC35F2 SLC46A3 SLC67A1 SLC7A11 SLC7A5 SLIT3 SMC2 SMIM3 SMS SNED1 SORBS2 SPATA18 SPP1 SRPX2 STMN1 STS SUSD6 SVIL SYNPO SYNPO2 SYT1 SYTL4 TACC3 TCF19 TEDC2 TENM4 TFPI TFPI2 TGFB2 TGFBR2 TIMP1 TIMP3 TINAGL1 TK1 TLR4 TMEM200A TNFAIP6 TNFSF4 TOP2A TPBG TPCN1 TPX2 TRHDE TRIB2 TRIB3 TRIP13 TRPV2 TSC22D1 TSPAN2 TTK TTYH3 TXNIP TYMS UACA UBE2C UCP2 UHRF1 UNC5B UNKL USP53 VASH2 VCAM1 VEGFC VIT WDR62 WNT7B WSCD1 WWTR1 XG ZFP36 ZMAT3 ZNF33B ZNF365 ZNF423 ZNF518A ZNF578
